Paper: PMC6726699
Gene lists read by software from the paper's tables and supplementary files (Rummagene). Names were converted to human gene symbols, whatever the organism studied; row order is not kept.

Column: CAS-110-3006-s008.xlsx-Table_S4-Table_S4_List_of_genes_whose_expression_were_upregulated_in_the_present_case_relative_to_the_cohort_of_40_lung_adenocarcinomas
Caption: its absolute value was the highest among these 4 genes (Figure 2A and Table **S4**)  Click here for additional data file
Genes (146): ACADSB, ACSM2A, ACSM2B, ADAD1, ADCY1, ADGRF5, ALPP, ARK2C, ART1, ATP13A4, B3GNT8, BAMBI, BCAT1, BMP3, BRINP1, C4BPA, C4BPB, CACHD1, CACNB4, CAMK1D, CAMK2D, CBLN2, CCDC185, CD55, CDKL2, CEBPA, CIT, CLMP, CLUL1, CMYA5, CNTN1, COL4A4, COLEC12, CRABP2, CYB5A, CYBRD1, CYP4B1, DIRAS1, DLGAP1, DLX3, DLX4, DPP4, DSEL, EDIL3, ELFN2, ELSPBP1, EMB, ENAM, FABP3, GJA3, GLCCI1, GLS, HAS3, HCN2, HHLA2, HORMAD1, HPCAL4, HSD17B6, IFT57, IL3, IL6R, IQCF6, IRX2, IRX6, KCNC3, KHDRBS2, KIAA0408, KLB, LMO3, LPCAT1, LRAT, LRRK2, LRRN2, MALL, MMP28, MPZL2, MROH2B, MS4A15, MTARC1, MTCL3, MUC1, MUC21, MUC22, MYBPH, NELL1, NEXMIF, NMNAT2, NR2E1, NUP210L, OR52N2, PARM1, PCDHA12, PCDHAC1, PCDHB3, PEBP4, PECR, PEG10, PFKFB2, PIGR, PIP5KL1, PLA2G4F, PLCD4, PLS3, PPP2R5A, PTPN13, PTPRM, RCAN2, RHOBTB3, RIT2, RLN3, ROS1, SCN1A, SCUBE3, SEC14L6, SELENOP, SERPINA2, SLC17A7, SLC22A11, SLC25A48, SLC2A13, SLC47A1, SLC4A4, SLC6A18, SLC7A10, SLCO1B3, SLCO4C1, SORCS2, SPMIP10, STEAP4, STK32A, STXBP1, SUSD2, SUSD4, SYT3, SYT7, TMEM130, TPRX1, TRIM64, VEPH1, XAGE3, ZBED6, ZIM2, ZNF345, ZNF385B, ZNF534, ZNF835

Column: CAS-110-3006-s007.xlsx-Table_S3-Unnamed_2
Caption: variants of major cell adhesion molecules (such as CDH1 and CTNNB1) were detected (Table **S3**)  Click here for additional data file
Genes (143): ADCK2, AGBL4, AHNAK2, ALDH1L2, AMPD1, ARHGEF10, BAZ1B, BCL11A, BDKRB2, BSN, CARD11, CCNI2, CDK5, CEL, CEP131, CFAP44, CKAP4, CNTN3, COG7, CRYBG2, CTTNBP2, CUEDC1, DCAF1, DEPDC5, DIDO1, DMD, DMP1, DMTF1, DNAH14, DNAH5, DNAJA2, DOCK7, EMC1, ENY2, FARP2, FAT3, FCRL5, FLNA, FOXB1, FSBP, FSTL1, GALNT13, GAREM2, GNB3, GRIA4, GTPBP1, HAP1, HEPACAM, HERC1, HJURP, IPO8, ITGAV, JMJD6, KCND2, KIAA2012, KIF13A, KRT37, KRTAP9-6, LAMA2, LOXHD1, LRRC58, LRRK2, MAGEB4, MARCKSL1, METTL3, MFSD11, MICAL3, MIOS, MPP4, MUC3A, MXRA5, MZF1, NACA, NBPF15, OR10Z1, OR13C2, OR6B2, OSBPL11, PALM2AKAP2, PARD3B, PARP6, PAXBP1, PCDH11X, PCDH11Y, PEX5L, PIK3CG, PIK3R4, PKD1, PKD1L2, PPP1R13B, PRAME, RAB34, RAB40AL, RABGAP1L, REV1, RNF213, RTP4, RYR3, SACK1B, SCNN1G, SDCCAG8, SDE2, SEBOX, SEC24C, SETD1B, SHARPIN, SHROOM2, SIRPG, SLC1A7, SLC24A3, SLC25A45, SLC9A3, SLFN13, SLIT3, SLITRK2, SPMAP1, STAB2, STARD9, STK32B, THSD7A, TIMM17B, TP53, TP53BP1, TUBA1A, TUBAL3, TWSG1, TYR, UMAD1, USP29, WDR46, WDR49, WDR73, WWTR1, XG, ZFP69, ZNF280C, ZNF331, ZNF433, ZNF442, ZNF580, ZNF816, ZNF850, ZNF90
